Paper: PMC6109965
Gene lists read by software from the paper's tables and supplementary files (Rummagene). Names were converted to human gene symbols, whatever the organism studied; row order is not kept.

Column: v1.xml-Table_2-Name
Genes (8): TLR9 IL6 CD80 TLR6 IL10 TLR2 TLR4 TLR8
